Paper: PMC6690743
Gene lists read by software from the paper's tables and supplementary files (Rummagene). Names were converted to human gene symbols, whatever the organism studied; row order is not kept.

Column: NIHMS1525649-supplement-4.xlsx-Table_S5-Gene_names
Caption: carcinoma (STIC), invasive fallopian tube (FT) lesions, invasive ovarian lesions, and omental (Om) metastases (**Supplementary Table S1**)
Genes (58): CNN2 MAP9 WFS1 LAMA5 TNXB PPP1R14A DHRS2 RBP1 SDC1 COMP ENG PPBP MXRA5 PRTN3 LTF PRKAR2B P3H3 THBS2 NCAM1 VCAN MYH11 SPTA1 CAMP COPZ2 GATM NNMT FABP4 PGM5 VWF CHL1 NPNT MMP9 DPP4 CD34 SPTB OLFML1 ENPP1 ITGA2B ANK1 LOX LTBP4 CAVIN2 MPO TMOD1 CTHRC1 SYNPO2 ITGB5 COL11A1 SLC4A1 FBLN2 OMD SFRP4 TNC MAOB SYNM EPB42 CILP ELANE
